Source: Rummagene, which extracts columns of genes from supplementary tables. Genes are given as human symbols even where the study used another organism, and not in the table's order.

Genes (19): FOXN2, GAPDH, ZMYND11, MED16, IRF5, TAMM41, SMC1A, KARS1, ZNF569, GAB1, NCKAP1L, MED12, HOXD10, ACTB, ZMYM6, SP100, STAT3, DIDO1, ENO1
Column: mmc10.xlsx-Table_S10_-_replication_cohort-Ensembl_ID
Caption: and tested for replication of pQTLs for all associations discovered at p < 10−4 (**Table S10**)  Table S10. pQTL Validation Cohort Protein Quantifications

Genes (5): ENO1, DIDO1, ZMYND11, GAPDH, FOXN2
Column: mmc10.xlsx-pQTL_replication_at_FDR_0_20-Protein
Caption: and tested for replication of pQTLs for all associations discovered at p < 10−4 (**Table S10**)  Table S10. pQTL Validation Cohort Protein Quantifications

Genes (6): ZMYND11, FOXN2, EIF4EBP1, DIDO1, GAPDH, ENO1
Column: mmc10.xlsx-pQTL_replication_at_FDR_0_20-Gene; mmc10.xlsx-pQTL_replication_at_FDR_0_20-Ensembl_ID
Caption: and tested for replication of pQTLs for all associations discovered at p < 10−4 (**Table S10**)  Table S10. pQTL Validation Cohort Protein Quantifications

Genes (11): ZNF79, ZSCAN25, SMC1A, KARS1, ATF2, DIDO1, HOXD9, TLX2, CORO1A, ZNF569, MED16
Column: mmc6.xlsx-Sheet1-Protein
Caption: to a scrambled control in at least one YRI LCL at one time point (**Table S6**)  Table S6. siRNA Knockdown Results

Genes (145): TBX19, COPS5, LMX1A, KDM2A, RB1, ZNF319, CIAO1, ZFP36L1, TRIM34, ZBTB14, HOXD1, ZNF688, MBD1, ZNF419, AIRE, ZNF778, ZMYND11, ZNF527, ZBTB6, DIDO1, NSD2, IRF4, HOXA2, TFAP2A, TLX2, ZSCAN23, KEAP1, ELL2, RBAK, SPHK2, ZNF551, ZNF703, ZNF775, IRF5, ZSCAN2, KLF3, NR2F6, RUNX1, TWIST1, KAT6B, E4F1, PLRG1, ZNF691, IKZF3, EP300, GATA4, INSM1, ZBTB33, PRDM2, CRKL, TMEM121B, MKX, FOXN2, RAX2, PRDM14, ZNF239, SCML1, TCF21, PLCG1, HIVEP1, ZKSCAN3, ETV1, ZNF276, MAGEA9, ATG4B, ZNF529, EGR3, ZNF286A, MED16, ZNF630, GTF2F2, ZNF426, MYC, ZNF497, PHF11, TARDBP, ZNF575, SP1, FOXO3, CREB5, NFE2L3, TRIM26, BARHL2, TIAL1, PCGF3, DMTF1, HOXB7, SOX11, PAWR, TRIM56, ZNF267, CBFA2T3, DNMBP, AATF, HOXC6, FOXI1, ZNF318, SCRT1, ZMYM6, ETS2, ZNF57, ZNF558, BTF3, TAMM41, APTX, GSC2, ZFAND3, NR2F2, LRRC14, IRX1, ENO1, ESR2, COPS2, ZNF414, ZBTB22, ZNF77, STAT1, HTT, ZNF683, EYA1, ZNF768, HLX, RTRAF, SETD4, PBX2, ZNF79, PRMT3, HR, ISL2, VPS72, TAF15, EBF2, HMX1, ZNF433, ZBTB18, NR2C1, PTK2, SMC1A, UHRF2, CDX1, ZNF182, SEMA4A, CBLL2, IKZF4, HMGB3
Column: mmc7.xlsx-Table_S4_-_Significant_Protein-Protein
Caption: 197 protein variants that were nominally associated with at least one of six variables (**Table S7**)  Table S7. Significant Protein-Covariate Associations

Genes (182): CBFA2T3, PRKCB, ZNF688, PRDM2, MNX1, DMTF1, ZNF77, ZNF775, PHF11, ZSCAN2, TWIST1, TRIM13, ELL2, MBD1, ZFP36L1, ATF2, PTEN, ZNF319, RPS6, EBF2, RHOC, GTF2F2, IRF4, HTT, BTF3, ZNF497, EFNB1, HMX1, ZNF433, PDK1, BARHL2, CRKL, ETS2, COL5A2, HOXB7, STAT1, SETD4, AATF, HOXA2, PCGF3, ZBTB22, LRRC14, ZNF79, CIAO1, ZNF529, IKZF3, TUB, AFF2, MYC, RBAK, IRX1, EYA1, SCRT1, TAMM41, RAF1, HMGB3, NR2F2, SOX11, ETV1, KAT6B, E4F1, ZFAND3, NR2F6, MAPK1, FOXO1, ZMYM6, KLF3, COPS2, GSK3A, ZNF691, TRIM56, SGK1, ZNF414, SMC1A, ZNF318, ZNF239, SP100, MKX, MED16, AFF1, LMX1A, ZNF426, EIF4EBP1, ISL2, ATG4B, ENO1, DIDO1, CDKN2B, TLX2, VPS72, EP300, TFAP2A, TARDBP, ZNF266, ZBTB33, PAWR, NCKAP1L, KEAP1, ZNF182, GTF2A2, HIVEP1, AFF3, TAF15, ACTB, HOXC6, FOXO3, NFE2L3, ZNF419, RB1, UHRF2, GATA4, HOXD10, INSM1, CDX1, MED12, ZNF558, ZNF551, HOXD1, NSD2, ZNF630, TRIM34, IKZF4, SRC, ZNF768, IRF5, SCML1, ZKSCAN3, ZNF683, NR2C1, SEMA4A, PIK3R1, ZSCAN23, GSC2, CBLL2, RTRAF, TCF21, SLC6A11, FOXN2, ZNF527, GAB1, ZNF703, AIRE, ZMYND11, ZBTB18, ZNF286A, PTK2, ZNF845, PRKCZ, HLX, HR, APTX, TMEM121B, NFKBIA, CREB5, COPS5, ESR2, KDM2A, ZNF57, TIAL1, TRIM26, MAGEA9, PBX2, ZBTB6, ZNF276, PLCG2, RAX2, SPHK2, ZNF267, FOXI1, PLRG1, ZNF575, RUNX1, SP1, ZBTB14, TBX19, PLCG1, PRMT3, PRDM14, ZNF778, BAZ1A, STAT3, EGR3
Column: mmc7.xlsx-Table_S4_-_Significant_Protein-Gene
Caption: 197 protein variants that were nominally associated with at least one of six variables (**Table S7**)  Table S7. Significant Protein-Covariate Associations

Genes (173): IRX1, ZNF551, NR2F6, BAZ1A, IRF5, SMC1A, RB1, DMTF1, TIAL1, MNX1, PCGF3, UHRF2, ZBTB14, EP300, SETD4, ZNF286A, NR2C1, HMGB3, ZMYND11, EIF4EBP1, MAPK1, ZNF683, TLX2, ZNF845, EGR3, PLCG2, NR2F2, NSD2, ZBTB18, ZNF497, ZBTB33, ZBTB22, RBAK, APTX, ZBTB6, ZNF778, PDK1, HOXD10, AFF3, IKZF4, MED16, ZNF77, GTF2A2, COPS5, PHF11, TARDBP, COPS2, ISL2, PRMT3, ATG4B, IKZF3, HOXC6, HOXD1, TAMM41, ZNF775, ZNF239, TRIM56, PTK2, ZNF575, CRKL, SEMA4A, MED12, SGK1, LMX1A, FOXN2, SRC, PRDM14, HTT, ZNF182, PAWR, PRDM2, TBX19, ZFAND3, ZNF426, CBLL2, GTF2F2, HLX, EYA1, AFF1, CDX1, MYC, ESR2, ZMYM6, ZNF768, BARHL2, EFNB1, RHOC, SPHK2, ZNF630, CBFA2T3, MBD1, FOXO3, AIRE, KAT6B, ZNF419, GATA4, ZNF414, KLF3, ZNF703, RUNX1, ATF2, CIAO1, ZSCAN2, ZNF319, RAX2, SP100, ZNF529, ZNF267, RTRAF, DIDO1, HR, ETV1, INSM1, RPS6, ETS2, TFAP2A, MKX, GAB1, ZNF558, VPS72, HMX1, ZSCAN23, PLRG1, NCKAP1L, FOXO1, ZNF276, LRRC14, ZNF433, ZNF688, STAT1, STAT3, ZNF57, KEAP1, NFE2L3, FOXI1, PRKCB, TMEM121B, HOXA2, CDKN2B, SOX11, PIK3R1, GSK3A, TCF21, ZNF79, SP1, PRKCZ, ZNF691, CREB5, GSC2, TWIST1, ZNF527, RAF1, ZNF266, SLC6A11, EBF2, ZNF318, PTEN, PLCG1, PBX2, ZKSCAN3, COL5A2, NFKBIA, E4F1, BTF3, TRIM13, ACTB, SCML1, ELL2, KDM2A, ZFP36L1, HIVEP1, ENO1, IRF4
Column: mmc7.xlsx-Table_S4_-_Significant_Protein-Ensembl_ID
Caption: 197 protein variants that were nominally associated with at least one of six variables (**Table S7**)  Table S7. Significant Protein-Covariate Associations

Genes (281): SOX11, DMTF1, FOXO4, NFIC, TBX10, DNMBP, ZNF768, NR2F6, ZNF16, ZNF286A, KLF14, TRIM26, ZNF441, ZNF419, STAT1, TIAL1, TULP1, MECOM, RBAK, NFIX, ZMYND11, NACC2, ZMYND8, ZNF276, ABCC5, ONECUT2, PTK2, FOXD2, MKX, LIMA1, ZNF415, ZNF17, TFAP2B, ZNF682, TFB1M, PAWR, LMX1A, ALX4, SEMA4A, GAPDH, ETS2, GTF2A1, ELF4, SYNE2, CIAO1, ZSCAN23, TCF21, ZSCAN16, ZNF558, ZBTB6, NKX3-2, MED17, HOXA2, HOXD9, TRIM56, TFAP2A, RUNX1, APTX, ZSCAN25, BTF3, NR2C1, NOBOX, LSR, SCML1, SCRT1, KLHL14, ELF2, ZNF580, ZNF691, ZNF497, TWIST1, FOXJ1, IRF5, PRMT3, ZFAND3, KEAP1, MYC, ARID3B, GTF2F2, BLZF1, ETV1, ZNF569, RB1, BARHL2, MLXIPL, GZF1, SETD2, REL, ZNF77, ZNF414, TLX2, ZBTB22, MTA2, PREB, RUFY3, MPND, CORO1A, ZNF573, AFF2, ZNF154, ZNF132, CDK2, UHRF2, ELF1, OVOL1, ZNF318, ZFP1, PAX8, AATF, ATXN2, ZFP36L1, EYA1, ZBTB18, EP300, IKZF4, ATG4B, TFCP2L1, ZNF613, ERBB2, ZNF433, ZNF12, ZNF683, TAF15, EOMES, MIER3, HTT, CRKL, IKZF5, HIC1, ZNF7, E4F1, MAGEA9, TMEM121B, ZNF778, KDM2A, FOXO3, MYB, RTRAF, TADA2A, PCGF3, CCT4, POU2AF1, CHD1L, PRDM14, DYNC2I1, EGR3, NSD2, MBD1, ZNF319, ZNF426, PLCG1, FOXJ2, NR2F2, ZNF57, AKAP17A, ETV4, ISL2, HCFC1, RUNX2, SOX13, DIDO1, TMEM259, ZNF701, ZNF775, ZNF551, ZNF253, COPS5, MANSC1, ZNF688, HOXD1, ZBTB33, INSM1, RRN3, SETD4, KLHL12, ZNF207, ZKSCAN3, CREB1, PBX2, HMGB3, HOXC6, CFAP20, SGK1, ENO1, HR, GATA4, IKZF3, CDX2, PHF11, CDX1, ZNF529, ZNF630, ZNF174, CREB5, MED16, CTNNB1, FOXF2, RAX2, AIRE, ACTB, GFI1B, ERG, CNPY3, IRX1, KLF3, ZSCAN2, HMX1, ZBTB14, SMC1A, CBLL2, PURA, MAZ, GSC2, RIOX1, ZNF267, TBX19, FOXI1, PLRG1, ZNF579, TANK, SP1, ZNF200, PDK1, HIPK2, HIVEP1, FOXN2, TARDBP, OSR1, TBX21, ELL2, ZAP70, PAX6, ZNF239, NFE2L3, RCOR1, ZFP28, TRIM34, IRF4, KDM2B, ERCC3, FBN1, COPS2, ZNF219, ZNF619, MRPS15, MTF2, ESRRG, ZNF182, ZNF491, PSIP1, IGHMBP2, USE1, ESR1, ETV3, EGR4, NPAS1, TAMM41, TBX5, SAP30BP, LRRC14, MSL3, EBF1, EBF2, ZNF575, ZMYM6, ARFGAP2, TUB, CBFA2T3, ZNF79, SPHK2, HOXB7, ZNF527, KAT6B, ZNF703, VPS72, BTBD3, HLX, PRDM2, ESR2, GATAD2B, SOX4
Column: mmc5.xlsx-Interindividual_Protein_Levels-Protein; mmc5.xlsx-Biological_Replicates-Protein
Caption: from 441 antibodies (341 TF and 100 signaling) directed at 391 unique protein isoforms (**Table S5**)  Table S5. Protein Quantifications

Genes (337): SOX4, ZAP70, GAPDH, MYC, TLX2, HIPK2, ZNF613, TMEM121B, ZNF239, MED16, RBAK, INSM1, ERBB2, SGK1, MTA2, ZNF845, ALX4, PLCG1, RUFY3, SMC1A, RCOR1, BNC2, ZNF775, MAPK1, ZNF619, SRC, ZNF17, PSIP1, PRDM14, ZNF319, NR2C1, PURA, E4F1, RPS6KB1, RAX2, OVOL1, ZNF497, COL5A2, ZNF433, ZNF16, SOX13, ZNF701, AFF3, ELF2, TRIM56, KAT6B, TWIST1, PREB, RUNX2, JUNB, ERBB3, FOXF2, GSC2, HMGB3, ELL2, ZNF683, ZNF579, GFI1B, HMX1, FOXD2, SETD2, TP53, MAP2K1, ZSCAN21, ZKSCAN3, ELF4, CBFA2T3, TADA2A, SP1, LIMA1, MED12, ZNF688, ZMYND11, ENO1, HIC1, IKZF4, EOMES, FOXO1, ZNF419, NFE2L3, NR2F2, ZNF79, SIM2, TCF21, FOXJ1, EGR3, IKZF3, ZNF286A, ZNF318, COPS2, PIK3R1, NACC2, HOXD9, ZNF132, ZNF266, CNPY3, TANK, ZBTB22, PLRG1, ZNF219, TARDBP, SCML1, EMX2, PHF11, FOXO3, ESRRG, AFF2, GTF2F2, TBX5, DIDO1, ZNF527, NFKB1, ONECUT2, ETV3, GAB1, ARFGAP2, ZSCAN23, MAZ, ZNF682, LSR, TBX21, NFKBIA, CREB1, ZMYND8, CORO1A, ZNF415, ZBTB14, IRX1, IGHMBP2, POU2AF1, PTEN, HOXB7, PRKCZ, CTNNB1, EEF2K, ZNF785, MTF2, ZNF174, EBF1, NCKAP1L, TULP1, ZNF778, GZF1, TRIM34, TUB, EIF4EBP1, ZNF491, MNX1, ZNF200, PAWR, HCFC1, ESR2, ZNF551, TBX10, ZBTB6, ZNF529, PTK2, ZBTB33, NFIX, USE1, ZBTB18, MIER3, AATF, MED17, NFIC, RRN3, GSK3A, ZNF57, ISL2, KLHL12, TIAL1, MSL3, ATXN2, STAT1, RELA, ZNF207, TAMM41, APTX, PRKCG, FOXJ2, AFF1, DYNC2I1, CCND1, ZNF7, ZNF569, ZNF575, ABCC5, TAF15, BTBD3, RUNX1, FBN1, EBF2, CDX1, ZFP28, CRKL, IRS1, MRPS15, CFAP20, MET, MAGEA9, NR2F6, NOBOX, HR, ZNF426, PBX2, BLZF1, RB1, PRDM2, FOXO4, MBD1, ELF1, CREB5, ATF5, GTF2A1, PRKCB, TRIM13, ETV4, CBLL2, SETD4, ZNF630, ESR1, PRMT3, PLCG2, CHD1L, ATF2, TRIM26, PDK1, HOXC6, GTF2A2, KDM2A, ZSCAN25, RHOA, SPHK2, MTOR, ZNF154, MKX, TMEM259, SOX11, ZNF253, TFCP2L1, IRF4, ARID3B, LRRC14, ZFAND3, ZFP36L1, PCGF3, ZSCAN16, SEMA4A, MANSC1, KDM2B, ZNF267, GATA4, HIVEP1, RAF1, MECOM, ZNF276, CCND3, RPS6, SAP30BP, EYA1, SCRT1, RHOC, FOXN2, AKAP17A, IRF5, ZNF573, ZMYM6, TFAP2B, DMTF1, CDX2, VPS72, RIOX1, BARHL2, HTT, CDK2, HLX, NSD2, EGR4, BAZ1A, HOXD1, ZNF691, MLXIPL, GATAD2B, NPAS1, PAX6, EFNB1, ZNF441, SLC6A11, TFAP2A, MPND, BTF3, HOXA2, ZNF182, ZSCAN2, CIAO1, ZNF414, STAT3, PAX8, HOXD10, SYNE2, IKZF5, ACTB, ZNF558, RTRAF, KLF14, REL, GSK3B, KLF3, FOXI1, OSR1, NKX3-2, ERCC3, EP300, ZNF12, TFB1M, COPS5, ZNF77, AKT2, UHRF2, ETS2, ERG, LMX1A, KLHL14, CCT4, AIRE, ZNF768, SP100, ETV1, TBX19, AKT1, ATG4B, ZNF703, CDKN2B, ZNF580, MYB, KEAP1, ZFP1
Column: mmc5.xlsx-Interindividual_Protein_Levels-Gene; mmc5.xlsx-Biological_Replicates-Gene
Caption: from 441 antibodies (341 TF and 100 signaling) directed at 391 unique protein isoforms (**Table S5**)  Table S5. Protein Quantifications

Genes (327): OVOL1, ZNF7, MKX, ZNF253, ZNF154, HMX1, ENO1, GTF2A1, FOXI1, ZNF77, HIC1, ETV4, NKX3-2, ZNF491, TP53, ZFP1, PTK2, HCFC1, ZNF619, CNPY3, COPS2, RUNX1, ZNF529, ONECUT2, IRX1, ZNF778, HOXC6, MAZ, TFCP2L1, MLXIPL, ZBTB14, NR2C1, ELF4, GATA4, TFAP2A, ZFP28, ERCC3, PRDM2, SETD4, ZNF691, CDX2, SP1, RUFY3, TMEM259, MANSC1, SOX4, PRKCG, EEF2K, ZNF16, RHOC, MAPK1, KEAP1, SEMA4A, PREB, IRS1, ZNF239, MTF2, ZNF551, ZNF132, FBN1, RPS6KB1, AFF3, ZNF286A, TLX2, ZNF575, ZNF630, ZNF57, GSC2, ZNF207, ZSCAN23, FOXJ2, UHRF2, EBF2, AKAP17A, SCML1, KLHL12, BARHL2, CDKN2B, AKT1, ZNF785, EBF1, PLRG1, RCOR1, MET, KLHL14, EOMES, ZFAND3, ZNF174, COL5A2, MTA2, EGR4, PRDM14, TANK, CCND3, CTNNB1, ERBB3, NR2F6, PCGF3, FOXO3, TULP1, HMGB3, OSR1, BTF3, IKZF4, RAX2, ISL2, TWIST1, EP300, ZMYM6, TRIM56, ZSCAN16, NACC2, CREB1, ZNF569, ELL2, ETV1, ACTB, SP100, PRMT3, MSL3, LRRC14, GTF2F2, GATAD2B, ZNF775, GZF1, ZNF613, IGHMBP2, CFAP20, PRKCZ, ATF1, BNC2, TUB, IRF4, TFAP2B, RB1, ZNF441, TBX21, TBX5, PURA, PAX6, TMEM121B, MECOM, MBD1, ZNF573, SYNE2, ZNF703, ZSCAN2, ZNF12, RTRAF, CCT4, ETS2, MYC, GSK3A, SIM2, IKZF5, POU2AF1, AIRE, NCKAP1L, PSIP1, PIK3R1, RPS6, FOXD2, MYB, EMX2, FOXJ1, DIDO1, NFKB1, IKZF3, NFIX, KLF3, MNX1, SOX11, NR2F2, MIER3, SAP30BP, ZNF527, AFF1, NFKBIA, BAZ1A, MED16, PRKCB, RELA, MRPS15, ZSCAN25, RRN3, BLZF1, STAT3, CORO1A, SGK1, ZNF319, EYA1, ZNF683, ZFP36L1, ZNF79, ZNF419, ARID3B, TBX10, SLC6A11, DYNC2I1, KAT6B, EFNB1, CREB5, NFE2L3, FOXF2, TBX19, RHOA, ZNF701, ZMYND8, APTX, ZNF682, ZNF276, HOXD10, EGR3, SRC, ZNF267, USE1, TAMM41, RUNX2, ELF1, ARFGAP2, ZNF414, ZBTB33, CBLL2, SOX13, LSR, RBAK, TARDBP, ZNF219, ESRRG, HR, TFB1M, HOXD1, MTOR, LIMA1, E4F1, ZNF558, ZNF768, ZNF182, JUNB, MED12, ZBTB18, FOXN2, PHF11, ZNF17, ATXN2, PBX2, GTF2A2, RAF1, HOXA2, FOXO1, ZNF415, ZNF580, FOXO4, ZNF318, ESR2, ETV3, ZBTB6, SMC1A, ERBB2, ELF2, LMX1A, EIF4EBP1, VPS72, TCF21, PLCG2, HIVEP1, CDK2, PAX8, CBFA2T3, NPAS1, ZNF497, TIAL1, GFI1B, CIAO1, ATG4B, KDM2A, ZBTB22, HIPK2, ZMYND11, ABCC5, TRIM13, REL, IRF5, HLX, MPND, NSD2, GAB1, KDM2B, CHD1L, ERG, COPS5, GSK3B, ZNF845, PDK1, DMTF1, CDX1, ZNF579, SPHK2, CRKL, PLCG1, ZNF426, ZNF688, NOBOX, STAT1, SETD2, ATF2, ALX4, PTEN, NFIC, RIOX1, ZNF433, HTT, ZAP70, BTBD3, MAP2K1, ZKSCAN3, CCND1, HOXD9, MED17, AKT2, ZNF266, INSM1, ESR1, GAPDH, ZNF200, ZSCAN21, PAWR
Column: mmc5.xlsx-Interindividual_Protein_Levels-Ensembl_ID; mmc5.xlsx-Biological_Replicates-Ensembl_ID
Caption: from 441 antibodies (341 TF and 100 signaling) directed at 391 unique protein isoforms (**Table S5**)  Table S5. Protein Quantifications

Genes (60): ZNF768, CBFA2T3, GZF1, LMX1A, NACC2, LSR, ELL2, RUNX1, ELF1, PREB, TBX19, IKZF4, ZMYND11, ARFGAP2, GTF2A1, TBX5, ZBTB22, ZNF778, FOXI1, ESR2, IRF4, PRDM2, ETV1, CCT4, ENO1, ZNF219, FOXO3, TFCP2L1, TRIM56, ZNF286A, DIDO1, PRDM14, SP1, FOXN2, TARDBP, ZNF414, MAGEA9, GATA4, MED16, ZNF529, PCGF3, AATF, EBF1, MTA2, ZNF630, ZNF207, HMX1, CBLL2, OVOL1, COPS5, GTF2F2, TRIM26, ESR1, STAT1, KAT6B, ZNF426, TFAP2A, MPND, ACTB, EP300
Column: mmc9.xlsx-raw_pqtl_results_fdr_0_20_02201-Protein
Caption: < 3.26 × 10−6 for cis and p < 3.42 × 10−8 for trans (**Table S9**)  Table S9. pQTLs Identified at FDR = 0.20

Genes (75): TBX5, GTF2F2, ZNF768, ESR1, TRIM13, FOXI1, ZNF778, NACC2, RAF1, EEF2K, TRIM26, ARFGAP2, ZNF630, GATA4, GAB1, AATF, EMX2, FOXN2, STAT1, PREB, ZNF426, ZBTB22, ESR2, COL5A2, EBF1, LSR, CBFA2T3, PCGF3, LMX1A, ZNF414, PRKCB, ELL2, IRF4, PRDM14, DIDO1, CBLL2, ETV1, ZNF785, PDK1, MTA2, HMX1, MED16, COPS5, ZNF266, IKZF4, GTF2A1, EIF4EBP1, ELF1, PRDM2, ZNF219, RUNX1, GSK3B, KAT6B, SLC6A11, ZNF207, TFAP2A, MAGEA9, TBX19, MPND, TARDBP, ZNF529, ENO1, ZMYND11, MAP2K1, EP300, TFCP2L1, OVOL1, SP1, GZF1, TRIM56, ZNF286A, CCT4, ACTB, FOXO3, STAT3
Column: mmc9.xlsx-raw_pqtl_results_fdr_0_20_02201-Gene
Caption: < 3.26 × 10−6 for cis and p < 3.42 × 10−8 for trans (**Table S9**)  Table S9. pQTLs Identified at FDR = 0.20

Genes (72): ZNF286A, ZMYND11, PRDM14, NACC2, EMX2, MPND, FOXO3, ESR2, TBX19, PRDM2, COPS5, PRKCB, ETV1, PREB, GTF2F2, ARFGAP2, GAB1, FOXN2, LSR, PDK1, ZNF768, ELF1, TRIM13, TFCP2L1, GSK3B, TBX5, ESR1, RAF1, ZNF785, EP300, MAP2K1, TRIM56, SLC6A11, HMX1, ZBTB22, ZNF529, COL5A2, ZNF266, EBF1, GTF2A1, GZF1, KAT6B, ENO1, SP1, FOXI1, EIF4EBP1, MED16, EEF2K, DIDO1, ZNF219, ZNF778, CBLL2, IKZF4, RUNX1, ZNF207, ZNF630, GATA4, ZNF426, LMX1A, STAT1, OVOL1, PCGF3, IRF4, ELL2, STAT3, TFAP2A, ZNF414, TARDBP, ACTB, MTA2, CCT4, CBFA2T3
Column: mmc9.xlsx-raw_pqtl_results_fdr_0_20_02201-Ensembl_ID
Caption: < 3.26 × 10−6 for cis and p < 3.42 × 10−8 for trans (**Table S9**)  Table S9. pQTLs Identified at FDR = 0.20

Genes (110): SYNE2, AFF3, ZMYND8, ZNF785, ZNF174, ZNF575, SPHK2, RUFY3, ZNF266, ZNF775, NACC2, TRIM13, ENO1, SEMA4A, ZNF57, ZNF414, CBFA2T3, SOX13, ETV3, ZNF7, ZNF558, CHD1L, GATA4, EBF1, ISL2, MTA2, MED16, CCND1, FOXO1, ZFP28, BAZ1A, RIOX1, BTF3, MYB, EGR3, PURA, HLX, ERBB3, ZNF682, AKT1, ZNF77, NR2F2, ONECUT2, CFAP20, TUB, AIRE, ZNF527, COL5A2, EEF2K, ZNF239, MBD1, SETD2, DMTF1, ZNF497, REL, ZFAND3, IKZF5, ZNF529, ZNF219, RTRAF, MIER3, TFAP2B, FOXJ1, CREB5, RUNX1, AKT2, ZNF276, NFIX, ETS2, TRIM56, TBX10, ETV4, BLZF1, DYNC2I1, TMEM259, STAT1, POU2AF1, NR2F6, ZNF551, BNC2, EIF4EBP1, CDKN2B, PRKCZ, IRS1, NFE2L3, GAPDH, ZNF441, TBX21, PREB, SRC, GTF2F2, MYC, SP1, NFKBIA, CNPY3, MTOR, PIK3R1, TP53, RUNX2, RB1, ELL2, ZNF318, RRN3, EP300, ABCC5, ZSCAN16, PLCG1, ZNF778, ZAP70, EOMES
Column: mmc8.xlsx-Table_S7_-_Significant_RNA_Cova-gene
Caption: intrinsic growth rate was correlated with the highest number of mRNA and protein levels (**Table S8**)  Table S8. Significant RNA-Seq Covariate Associations

Genes (110): CBFA2T3, RUFY3, ZSCAN16, ETS2, HLX, IRS1, ZNF318, MIER3, ZNF276, ZNF778, NR2F2, EGR3, RUNX1, BLZF1, ZNF77, ZFP28, EIF4EBP1, BNC2, ZNF551, MYB, TFAP2B, TRIM56, AKT2, CDKN2B, ENO1, CREB5, SRC, STAT1, ZNF57, PLCG1, ZAP70, TMEM259, ZNF785, ZNF441, NACC2, AFF3, POU2AF1, SP1, AKT1, DYNC2I1, ONECUT2, RB1, RUNX2, TP53, SEMA4A, NR2F6, CHD1L, RIOX1, MTOR, GTF2F2, EOMES, ERBB3, BAZ1A, NFE2L3, ZNF529, COL5A2, ZNF682, ZMYND8, ZNF558, TBX10, RRN3, MBD1, FOXJ1, REL, SETD2, ZNF497, MTA2, TUB, DMTF1, TBX21, SYNE2, MYC, IKZF5, PURA, SOX13, RTRAF, EBF1, ZNF239, MED16, SPHK2, ZNF219, ZNF414, AIRE, PREB, GAPDH, PIK3R1, ETV3, ZFAND3, AATF, ZNF174, NFIX, GATA4, FOXO1, CNPY3, ELL2, ZNF7, EEF2K, ZNF775, PRKCZ, BTF3, TRIM13, CFAP20, ZNF575, ISL2, NFKBIA, ZNF266, ETV4, ABCC5, ZNF527, CCND1
Column: mmc8.xlsx-Table_S7_-_Significant_RNA_Cova-hgnc_symbol
Caption: intrinsic growth rate was correlated with the highest number of mRNA and protein levels (**Table S8**)  Table S8. Significant RNA-Seq Covariate Associations

Paper: PMC4129400 (part 2 of 2)
